Paper: PMC11338809
Gene lists read by software from the paper's tables and supplementary files (Rummagene). Names were converted to human gene symbols, whatever the organism studied; row order is not kept.

Column: Table_1.xls-Table_S2-Table_S2_Scissor_Macrophages_VS_Scissor-_Macrophages_Differentially_expressed_genes
Genes (1048): ZNF331 CD36 ODC1 ANKH GAS2L3 PLD4 TMEM45A CYB561A3 LGALS1 CLSPN MAPK6 MRPL1 PRDX1 H2AZ1 GPR137B RPP30 SAR1A ORC3 FCHO2 CKS1B TUBA1B SLC35F6 FPR3 SFXN3 SPRED1 ATL3 DNASE1L3 YTHDF3 CORO1C NCAPH RPS3A VCAN PRXL2B CACYBP TNFRSF12A SLC30A5 BNIP3 HMOX2 IL18 CENPM RBMS1 GLA AURKA RRM1 RECQL HLA-DPA1 PSMD11 RGCC TEX30 NFKBIE KIF14 CDKN3 UBA6 TTYH3 FNDC3B MMP14 AURKB TXNRD1 DDX60L GBE1 P2RY13 CANX STMP1 CENPN KLHL7 LGMN CXCR4 NHLRC3 PFKP PLTP PCMT1 ACTN1 TUBB4B FLNA SLC31A1 SLC38A7 AP1S1 IFITM3 RPS2 CD68 CEP55 MX1 FABP3 ZFHX3 RAB1A RPS11 PGK1 KPNA3 MTCH2 EMP1 GAPDH RRAGD SLC2A3 FANCI EEF1B2 KPNA2 CADM1 SGTB P4HA1 GNPDA1 GALC SUCNR1 CENPF BCAT1 IGF2R SNX24 RRP1 WDR1 RRM2 HLA-DMB BAG3 SAC3D1 DUSP2 ELL2 TBC1D2 TYMS IBTK HYOU1 LRP12 ATP6V0D2 SLC39A11 DMXL2 ACSL5 LMNB1 SELENOW PAGE5 TROAP GPR84 ATP6AP2 HOXB7 TK1 TIMP2 IFI6 SGPP1 ABHD2 MAD2L1 CREG1 VPS26A MRAS ACAT2 PSMD1 ZFAND2A SAMD9L SKA1 LST1 RPL35A PCK2 HLA-DQA1 TREM1 NME1 CLTC SOD2 TOMM5 TUBB CPSF2 COX20 PLEKHA2 UBE2C MAPKAPK3 POLR1F VAT1 TUBB2A PRPS1 EPDR1 ANP32E SDC3 TUBG1 STAC3 CPNE2 TMEM144 CDC27 CAPZA1 ACP5 NFKB1 PDZD11 SCD ECM1 IDH1 ABI1 CHMP1A ITGAV DLST ATP5PO EIF3F EVI2B ANXA4 HLA-DMA PARP9 ACSL4 SDSL NUF2 CENPK NLRP1 SNX9 LPCAT1 RPL7A MPP1 RARRES1 PLAU TPX2 CCDC34 PDIA4 SLBP SQSTM1 SPRING1 SLFN11 CYB5B ASF1B SULT2A1 SRRT HSPH1 KCNAB2 HLA-DQA2 TRIP6 MMP19 PYCARD UPP1 LGALS3BP ATP6V1H CALM3 MRC2 NUPR1 AHSA1 ABL2 ENO1 CD151 COPB2 PARVB CDV3 NIBAN2 RDH11 GZF1 LRRC59 ISG15 CTSA CALR IL10RB CKS2 GMFG MGAT4A CHST15 ESYT2 HPF1 RAB42 MCM7 CLEC4E CAP1 DDX1 ANKRD37 POMP ASPM ICAM1 PPT1 METTL13 TMT1B BHLHE41 RPS27 HK3 PAICS FUCA1 PNP MFAP1 SLC52A2 MTFP1 ELOB TSPAN13 GEM TOP2A GALM HMMR TCN2 PAPSS2 PITPNA NCAPG MT1X C6orf89 RNF34 SERINC2 GGTA1 DUSP6 S100A6 KIF20B DNAJA4 VCP MGST3 TPT1 PAPSS1 STAU1 TUBA1C SCARB1 ITGAM ADAP2 CRIPT PI4K2A ARL8B ACP2 LMNA MASTL CYFIP1 SLC16A10 CAPG VEGFB NFKBIA IGFBP7 ASPH MAN1B1 CEP15 DYNLT3 TSLIG3A DAB2 CD109 STMN1 CLEC4F SIGLEC1 TENT5A PCYT1A PEPD USO1 ABCA1 PHLDA1 RHOQ PPP1R14A LGALS2 TRIM69 MMD RAB21 ACBD3 SLC38A6 SLC43A3 LSM5 RBP4 ATP5F1B DNAJA1 AP2A2 RANBP1 ATP5F1C SAV1 PSMG1 MCM2 ZNF622 DCAF12 CREB3 BCL2L1 SLC39A8 MMP9 CTSB GMFB TCEAL9 PLOD1 CCT2 ATP6V1A IFI27 RPL38 CCNB2 CCRL2 EGR1 FMNL2 GSKIP CTSZ C6orf62 TSC22D1 LASP1 ALYREF RAB1B TM2D2 LILRB4 FCGR3A ARF4 RPS13 LPL RPS14 HSPA9 P4HA2 TAT ME2 RGS18 RPN2 TMEM38B HSPA8 LHFPL2 BLOC1S2 STIP1 RNPEPL1 NPC1 LAMP1 SDF2 SSRP1 SMIM15 NQO1 USP16 CD300C SERPINE1 SHCBP1 MITF SPIN1 CAB39 KIF23 CDS2 BUB1 CISD2 FAM3C MCM4 GSR YWHAQ CD84 B3GNT7 BPNT2 NDC1 NUP58 FARSB NOPCHAP1 POLR2H FNIP2 CXXC5 PSAP ITGB1BP1 TNS3 TMEM140 LIPA RAB7B SLC39A1 DCPH1 ACTA2 SNX8 COXFA4L3 SMC6 CD28 CENPE FTL EMP3 PLK3 HAT1 DHFR PSME3 SLC37A2 ACSL1 TCP1 PLBD2 MAF NEK6 EAF1 LYZ STAB1 UHRF1 PBDC1 CAND1 PIK3AP1 RPL27A TMX2 RPL9 MARCKS CXCL8 STX4 ZDHHC6 CNDP2 BCAS2 ARL8A PLK1 HCFC1R1 RANGAP1 IFITM2 MAPK13 TREM2 RPS19 ANXA5 LARP4 SCCPDH AOAH SMPD1 DTYMK RACK1 RANBP2 PSMD2 RGS10 CA2 RPS21 SMIM30 MMP2 DHDH MS4A6A RPL15 ATP5MC3 CHEK1 PCLAF FAR1 TNS1 TBC1D9B DNASE2 GLMP DBF4 HADHB BEX3 SLC38A1 HELLS SLC6A6 TEX261 ATP5F1E ACO2 MYO5A SMAP2 EEPD1 EHD4 NRP1 GM2A HPD NOP53 GGA2 SLC25A19 TRIM47 RAP2B FCER1A CCR1 AP3D1 HSD3B7 NRP2 SPC25 IFIT3 SCAMP3 RACGAP1 MGLL GMNN CCNA2 TMBIM1 CFP SNRNP25 CDC20 TTC1 HMGB3 CTBP1 ITGB5 SPARCL1 OSM BSG SEC61A1 ZC3H12A CD276 GPATCH4 NUSAP1 BRI3 CHI3L1 OLR1 TMIGD3 RAB3IL1 ENG SPHK1 CCNB1 STOML2 PDXK LGALS3 PLEKHO2 CTSL CBFB CCT5 DDX41 PARPBP BIRC5 DIAPH3 UBR7 GSTP1 HAUS2 PLAC8 KRT8 SLC16A3 ZSWIM6 FEN1 TPI1 CKB HPCAL1 PNPLA8 ALDOA RPL14 SLC2A1 PLAUR ETF1 PIM1 NR1H3 ANGPTL8 MIX23 RAB5IF BCL2A1 MCM3 APOL2 DNAJB11 IL1R2 APOH MT1G ATP2C1 MT2A TPM4 TFRC EMC10 INSIG2 ANXA1 RPS16 SAMM50 TCF12 RABEP1 MFHAS1 PDIA6 ANXA2 ENO2 GSDME MFSD12 SLC26A11 DST CTNNA1 AGFG1 CRYBB1 ATP6V1B2 PAK1IP1 RAN PHF19 CD302 CEBPA MTR LAPTM5 WDR82 FOSL2 PRC1 STK17B CTNS RPL23 CCNE2 FARP1 CPVL ANLN VMA12 PPP2CB CARD16 KIFC1 IL4I1 MYBL2 PGD TMEM106C SLC36A1 EFR3A ADAM9 CYTIP AGPAT2 HAVCR2 TMBIM6 TMED5 SEC22B HK2 FAM107B SLC11A2 SIGLEC9 MYADM GDE1 GPNMB USP36 MGAT5 RPL13A AK4 XPO6 S100A11 HJURP TUBA1A CD82 CMSS1 TMEM50B RALGDS NCEH1 FABP5 H4C3 SLC44A1 FAM111B NAGA GLOD4 CD164 PLOD3 UGCG CNIH4 ST3GAL6 SQOR PTTG1 CMKLR1 SPINK1 NUDT5 CDK4 ALCAM KIF11 PLXND1 CDCA5 PIGK CLPTM1 GNB4 CD1C NAPA CARHSP1 RAB10 LDHA MFSD1 ETV5 EXOC5 SIRPA SRM MT1E FAH GTSE1 USP1 ATP6V1C1 PABPC1 CCL20 G0S2 CCL3 BCAP29 UMPS RPN1 ADCY3 TFPT MT1F HMGN2 LYSET GFPT1 RPP25 LACC1 HMGB2 MT1M PLXNC1 AP2B1 OTOA RPA1 SCARB2 FCGR1A CENPW ETS2 SNAPC1 G6PD FCGBP NAA50 SAE1 MTMR6 SLC35A2 GNPTAB TAOK1 GLUL ABHD12 SDC4 ORMDL2 CDCA3 B3GNT2 SLC15A3 MDK ARHGDIA POP4 ATP5MG CD81 PIGT STT3B DLGAP5 TRMT5 ERRFI1 MRO UBAC1 CSE1L CKAP2 TGFBR1 APC CTSD RASGEF1B GPN1 PAEP NLN EIF4G1 HS3ST1 SPAG5 CYP3A4 PLA2G7 RTN3 AIFM2 GINS2 CST3 MORF4L2 CYP27A1 G3BP1 TXNIP RPS25 RASGRP3 PSMA6 MANF ZMPSTE24 LIMS1 EFTUD2 MT1H DHRS3 TFDP1 HLA-DRA VPS25 PTPN9 SLC48A1 ITGA5 PPP1R15A ZWINT HBEGF FKBP4 PXDC1 VSIR SPP1 RPLP2 RRP7A ABHD3 ADSL LRP1 SLC11A1 ESCO2 PLA2G15 MRPL17 CYP2E1 RPS27A SMC4 CD74 TPD52L2 GCLM CPSF6 NRIP1 CCL7 RPL34 IL17RA SMS BCAP31 FAM20C SLC2A5 PRIM1 CST7 FOXM1 SEC61G PTPRO TM4SF19 AMPD3 CLEC5A PID1 RPL31 SKA3 SGPL1 GPCPD1 CD1E P2RY14 TCF19 RPS20 SEC23B PON2 TIMM17A BRCA2 IMPDH1 SLC17A5 MCUB RNF187 COLEC12 PKMYT1 RRAGC IRAK1 SEC24A ADM HIGD2A SBNO1 FAM50A P4HB PTGR1 RHEB RPL18 HSPA5 PRDX4 YKT6 EZH2 HPGDS CD9 HLA-DQB2 DOP1B GNS B4GALT5 SLC7A8 AGPS BZW1 PITHD1 CEBPD CLIC4 TALDO1 VIM MYO1C NDC80 SLC61A1 PKM CREB3L2 YWHAH RCAN1 RPL11 GDF15 ELOC CAMK1 TUBB6 GTF3C6 PLEKHM2 MAGT1 CCL2 RMDN3 SOAT1 ID2 MSR1 EIF4A1 RPS23 S100A9 ACTL6A GALNT6 IL1RN TSC22D3 RNASE6 NCK1 SLC17A9 NRIP3 RPL5 BLZF1 POP7 MATK GOLT1B PCNA FERRY3 ATP13A3 XRCC4 HSP90B1 PGAM1 SMPDL3A RPL23A RPL37 MAPRE1 EPB41L2 TLE3 FBXW5 RPL30 MMP12 CD63 HLA-DPB1 MKI67 DYNC2I2 UBE2T ADORA3 GAL3ST4 RPS3 KIAA2013 IL1B TWF1 GPI PLEC ALKBH7 KCTD20 AP1B1 VRK1 TDP2 NUDT21 PARP1 YIPF2 SLC2A8 MDFIC MAP2K3 ATP1A1 CALU DRAM1 MESD RPA3 PSMD14 PLIN2 SLAMF9 MELK TRPV2 TLNRD1 SLC5A3 ATP2A2 RGS16 SMC1A NCLN APH1A BHLHE40 CSTB CDT1 ESYT1 ARL6IP1 GALE RAD51AP1 ATF5 RNASE1 ATP5MC2 PTTG1IP CXCL3 FERMT3 PLEKHB2 CLEC10A AFF3 PSMD9 CASP3 SOCS3 SERPINH1 JAML FLT3 DNAJC9 HS2ST1 MET C5AR1 AKIRIN1 SLC39A13 OAS3 HAPSTR1 GBA1 ALDH3B1 SCPEP1 RPL24 GSS NRAS ERO1A EIF4A3 APOO ATP5PB AHCY APOC3 GGA1 PSMC3 APLP2 P2RX4 CDK1 RPS12 MRPL13 RPL19 ARHGAP10 VPS26C CHORDC1 RPL13 CD1B NPL PPIF CSTA SMC2 KIF2C LPAR5 SLC1A4 RPL18A HSP90AA1 CHMP1B RPS29 SRSF1 NCAPG2 AKR1B10 HSPD1 USP14 PMP22 SDCBP HMOX1 CKAP2L TLR4 SDS

Column: Table_1.xls-Table_S3-Table_S3_Scissor_Fibroblasts_VS_Scissor-_Fibroblasts_Differentially_expressed_genes
Genes (327): MT-CO3 PLIN3 SMIM30 MEST SERPINC1 RPS18 ILF2 MANF KCNA5 ATP5F1C GJA4 FRZB SELENOM SPCS2 H2AZ1 MT-ATP6 MDK SELENOH IRAG1 COX6C SUCLG1 OR51E1 IL2RG ATP5MF STMP1 RPL36A SOD3 ATP5PF NIBAN1 MGST3 FOSB SEC61G COX4I2 COL3A1 ARL6IP1 YPEL3 STMN1 SELENOS FAM162B DCN NIPSNAP2 ARL6IP4 ENO1 WSB1 IFI6 ANXA5 ELOC EIF3L BEX3 TMED9 RGS5 SLC8A1 HSPA6 ZFAND2A ARHGDIA F2R DNAJB4 ACTA2 SDC4 LRRC59 NKG7 MFGE8 GNAS ATP5PB UGDH ATP5MG PDLIM5 DEPP1 MT1X PLOD2 SMS IFITM2 COL6A3 HSPA1A LOXL2 LHFPL6 KLF10 CCN1 CD53 TPI1 LGI4 GGT5 ATP5MJ EGR1 FN1 DSTN ADIRF CAMK2G MIF GPR4 YBX1 HERPUD1 LCP1 RTF2 ATP1A2 NBEAL1 ATP2B4 MEF2C RACK1 CD74 DNAJA1 HSP90AA1 TUBA1B PDIA6 GUCY1A1 LMAN2 SYNPO2 EGFL7 RPL17 EVI2B COL6A1 ARHGAP10 SPP1 HRG TUBB4B PLAT STIP1 MCAM PDK4 UBE2C SELENOP RPL26 JUNB FSTL1 CCDC80 NQO1 CSRP2 DNAJB1 EFEMP2 LMOD1 COL6A2 ALB KLF9 ATP5MC3 SMIM26 CDKN1B NRIP2 IL7R ATP5F1D COPS9 TSC22D1 RERGL PTP4A3 ATP5F1B P4HA1 HSPD1 RCN3 S100A16 TIMP1 TLN1 CLEC11A MAPRE2 KTN1 KCNAB1 ATP5IF1 P4HB THBS2 EPAS1 CCN2 RPL39 SORBS2 THY1 CTHRC1 PCOLCE NOP53 TINAGL1 MMP14 RTRAF TXNIP ATP5F1A CD46 COL1A2 ATP5PD MT-ND5 GUCY1B1 MT-CO1 SLC16A3 FABP4 COL5A1 SEM1 CXCL8 SNAI2 ITGB1 HSPA8 HSPH1 PKM COL14A1 BGN CRIP2 RTL8C MYH11 CAP2 OSTC COL1A1 KDELR3 SPARCL1 PLIN2 RPL10A TUBB PLOD1 TUBA1A HMGN2 EIF4A1 FTL NTM RPS26 GPX3 BNIP3 RTL8A NECTIN2 EMP1 EDNRB KRTCAP2 APOLD1 FILIP1 MORF4L2 ATP5F1E VCAN RPS17 SETD2 CAVIN3 METTL26 POSTN ATP5MC2 MEF2D RCAN2 TNFAIP6 TCP1 CKB SLIT3 TCEAL9 CKS2 ATP5MK PGK1 PPP1R15A ELOB MAP3K20 CTNNB1 CCL3L3 TGFBI EFHD1 H3-3A NBDY LAPTM4A PSAP HCFC1R1 MT-ND4L ARF4 RPL41 KDELR2 HRC ASPN REX1BD MYL9 APOH FAP SELENOW TAGLN MYLK HSPE1 SERPINH1 SMOC2 SPON2 HNRNPF LBH HSPA1B TMED2 GPC3 HES1 MT-CYB SELENOF JAG1 COXFA4 JPT1 HSP90AB1 CNN3 BSG DUSP1 PGAM1 KPNA2 SLC3A2 ALDOA INPP4B S100A10 ATP5ME MT-ND1 APOC3 LGALS3BP UBC ECM1 TMSB10 CES1 SYNGR2 PLAC9 CAVIN1 LDHA IQGAP1 ADAMTS2 A2M SELENOT TCEAL8 SERTAD1 FKBP1A S100A4 LUM EEF2 YWHAH TCIM C1QTNF1 PPP1R14A GEM MT-ATP8 MESD NAXE SELENOK PGF H3-3B ATP5PO CALU FCMR SERPINE1 PTPRC CACYBP MYL6 HSPA5 IER3IP1 CASQ2

Column: Table_1.xls-Table_S4-Table_S4_Scissor_Endothelial_cells_VS_Scissor-_Endothelial_cells_Differentially_expressed_genes
Genes (359): THRAP3 PTTG1 CTSB TUBB6 PFN1 RPL35A TPGS2 PRCP RPS10 KDR MYH10 F2RL3 KIF20A ITGA9 EIF5A GSPT1 RPS14 OLFM1 GALNT1 MYO10 RAB14 CDK17 ATP5PF CAP1 CDK4 TUBA1B LBR ADGRL4 SELENOP RPL38 CKAP2 SERPINE1 RALA APOC1 F2R CCNA2 NBN TOP1 ARHGDIA ETS1 TK1 HLA-DRB5 SUZ12 SYNCRIP JAK1 TPM4 HIF1A RPL30 CALU TFAM TM4SF18 RTRAF RPN2 MT1G TFPI2 SOX18 RPS28 AKAP12 CCT4 PIM3 PFDN5 THY1 NAMPT RPL39 TRAF7 APOC3 ATP5MC2 HSP90B1 BAALC ITPRIP ATP5PO GYPC HDGF MKI67 PCBP1 NID1 HNRNPU RPL10 LDB2 TPX2 ADM SPRY4 TLN1 ASPM ADD3 CAPN2 ATP5F1E FBLN5 OIT3 SRGN S100A6 BEX1 HSPD1 GNAI2 SF3B2 APOA2 PDIA3 CAVIN2 RPS15A KNL1 ENO1 MYDGF CEP55 CALR PDE2A TGFBR2 TCF4 GNG12 LDHB RPL17 JPT1 TINAGL1 DNAJC9 LYVE1 SEMA3G SAT1 ATP5ME CNN3 RPL21 ELOB CD36 SEC14L1 ROBO4 LAMC1 RPS11 RPL12 SH3BP5 RAN RPS17 COL4A2 PDE4B SLC25A5 TYMS APP KIF11 PEA15 RPS29 EIF4EBP1 CENPF FHL1 SMC3 SGK1 ANXA5 RPL13A ITGB1 CSTB RPL36A PCLAF SMC4 CDK1 HNRNPA3 CUL3 ASAP1 PLS3 GTSE1 NUCKS1 UPP1 MRC1 CRHBP ATP5MG H3-3A PLPP1 ADAMTS4 UBE2C MAD2L1 HNRNPK RPLP2 ALB AMOTL1 ENG PRKAR1A MMP14 HNRNPAB CCT5 TUBB P4HB RPS25 H2AZ1 MSN MT-ND3 RRM2 APOLD1 CENPE DEGS1 COX6A1 USP33 CACYBP PRDX4 CD99 S100A16 TCIM PLIN2 MAP1B ATP5MK PPP2R1A GJA5 UBE2S RPL34 NPM1 SET HDLBP DNASE1L3 HNRNPA2B1 ACTB KIF20B RPL7 MGP RPS12 PXDN FNDC3B RANGAP1 CD93 DUSP5 PKM ATP5F1B CANX CALM1 ASS1 YES1 APLNR FBLN2 ASPH ZFR RBP4 SNRK MARCKSL1 TXNIP S100A4 SRP14 LARP1 VCP ROCK2 CLIC4 SRM ACTG1 PSMD10 PIEZO2 COTL1 DYSF ST3GAL4 RACK1 HNRNPR RAD51AP1 CCDC71L PDIA6 IGFBP4 PRKDC PLK2 RPP25 EHD4 ANLN CLEC1B FOXM1 TMEM123 MCAM RPL27 CCND1 SPCS3 FAU ATP5IF1 CD274 RPS27 CTBP2 ERLIN1 AFAP1L1 ILF3 PLXND1 NCAPG TPM3 RPL26 SERBP1 MDM2 HLA-DRA BRI3 CCT2 H1-10 TSPAN18 SNX5 CTSL AP2S1 ME2 DAB2 RPS4X HMGB1 BIRC5 FCN3 CAVIN1 SMC2 STAB2 SPARC CLTA DLGAP5 HSP90AB1 RB1 TBC1D4 KIF2C TUBA1C NUDC CENPK PARP1 COL21A1 CLEC4M MACF1 ID3 SMAD6 NOSTRIN WBP11 ZWINT MARCKS CKAP5 HOMER3 HMMR TPR HNRNPD EIF4G2 CCNB1 ATP5F1A SPARCL1 NUSAP1 RFLNB APOH CD81 TOP2A NRP2 UBE2T IKBIP ESAM FSCN1 YWHAH PPM1F CCDC50 PCDH17 NUCLEOLIN KIF23 SERPINH1 RPL23A AKAP17A CDKN3 PLPP3 CNOT8 RPL41 SFPQ KPNB1 COX7C NES HMGB3 HSPA5 MAP4K4 EMP1 C11orf96 NRP1 IFITM1 RPS21 RRBP1 COL4A1 LMNB1 RPS27A CMTM3 ANXA2

Column: Table_1.xls-Table_S5-Table_S5_MVI_Scissor_Malignant_cells_VS_Other_Malignant_cells_Differentially_expressed_genes
Genes (1707): GLRX3 NRXN2 PHYHIP SPP1 CYBA SNX15 EPHB6 SLC10A1 SLC5A11 THAP12 QTGAL TM4SF4 ZNF599 ABHD3 SNF8 HPN PODXL2 BACE2 EFL1 AARSD1 GSDMC PRSS8 TK1 SLC22A1 VPS26C CRIPTO FGF2 PLD1 NECAB1 ZC3H3 CITED4 UFD1 RPL35A TEDC2 EGLN3 EEF1D HMMR LRRC37B NNT OBSL1 CYB5B PYCR3 SMIM19 FYN ALB ADA MXD3 EFTUD2 RPL7 CXCL2 RNASEH2A GRK6 ATP5PO AFDN HIBADH HIF1A UGT2B7 PARP10 PIP4P2 RAB5C CD302 INHBE NDUFAF8 SLC17A8 PFKFB4 CBR1 TPST1 MUTYH PCK2 XAF1 REG1A ENO1 SSX2B TF DCAF4L2 PDK4 ELL3 ADIRF FADS6 G6PD TMEM220 DKK4 PNMA5 SHE PEX10 CALCRL DTYMK TEDC1 AKR1B15 TMEM79 GABRA2 GSTA3 HMSD RAB24 PTGFR SLC22A12 MMUT ENPP6 UGP2 PTGDS GC HMGA1 RAB3IL1 IKZF3 UBD ESS2 AKR1C1 CYRIB PADI2 DEMA1 F2 MT-ND4L CKB CCDC124 ECE2 HSD17B13 CGREF1 GPR62 EME1 PA2G4 PSMD3 PSMC3IP WDR55 RTL8A S100A4 RGS14 TSPY10 PLK1 CD300LB GNAL ATP5F1E CTSE TPH2 AIMP1 COG4 DDX39A SAMD12 MAOA TSPYL6 NME5 MIA2 METTL23 PLS3 SACK1D UCK2 GALNS SMIM11 HHIPL2 GRIK2 RPL19 RAB3B PSMA8 AKR1C2 MCMDC2 TM7SF2 IMPDH2 E2F2 SSX2 POC1A EPDR1 WASHC2A ENC1 B4GALNT1 SGCE E2F1 NTM SNX11 SMYD5 PGRMC1 AK4 H2AC8 TOP6BL MPC1 AZGP1 UBB CCDC32 SRM C9orf153 MYEOV GMNC ZNF34 NOB1 FGL1 EEF1AKMT4 VTN PGAM2 PRR7 RPUSD1 AGMO PDK1 TXNRD1 PAXX HPGD CA1 CLU HLA-DOB SERPINA10 CANT1 NOP16 DIXDC1 RCOR2 TAT GNAS GAPDH GALC CCDC88B IL15 DDAH1 FAM131C THEM6 GIMAP4 XIRP2 ADORA1 GALNT5 FBXO31 SERPING1 MST1 CCL4L2 GOLGB1 DUS2 C8B RPL27 MRPS23 NPM3 SEMA5A PYCARD SNCG AMOTL1 DBH BFSP1 CDK5R1 ERO1B SPINK4 EXOSC4 COL26A1 CYP4F11 CD52 ELOA ARMC1 NFIA VAT1 PRSS21 APOC2 SLC25A10 PGLYRP2 SHMT1 TNFRSF21 CRIP2 PLXNC1 C4orf36 ATAD3A RAP1GAP2 CES2 CYP39A1 RFT1 TSTD1 NR5A2 SELENOI NIPSNAP2 EEF1AKMT1 BATF3 FNIP2 ID3 ASIP SGPP1 MTFR1 ZNF23 LCAT KIF18B MCOLN3 NHERF2 NME1 LRRC14 PCOLCE FBXO43 HROB TERF1 CDCA8 SELENOK GP2 CBX8 EGR1 TMEM132D KLF7 HTRA1 N4BP2L1 VSIR SPP2 ATP5PF CD163 TDP2 EPHB2 PALMD GAGE2A HSD17B6 CACNB4 PRDX1 SGPP2 CLDN11 PFKM MME UBA52 RTF2 NME1-NME2 ITM2B IRGM FGG APOBEC3B CFB HMGCS2 S100A9 AXDND1 PDLIM3 HBE1 TRIB3 TRAF4 PCK1 KYAT3 DHRS13 NMB A2M AKR1C4 TATDN1 CALCR GCGR GREM2 SELENOW C11orf86 ARHGEF39 H1-0 SYBU ABCA6 VSNL1 MATR3 AGXT BUD23 RAD54B MT-CO1 TM9SF2 EVX1 SKAP1 P2RY6 LEFTY1 UTS2B TALDO1 PPAN UGT1A1 AMOT ANGPTL8 TMEM101 SMPD4 RAB11FIP4 SULT2B1 CTCFL EPN3 MT1F NPC2 SQSTM1 ASGR2 GOLGA8A TRIM54 GDA MT1B PLA2G2A MCRIP2 NME2 TFPI PGR ANG C1R PLSCR4 RIOX2 RCC1 MRM1 RPL23 NKAPL SLPI TMEM100 REEP2 HRG C5 UBE2S SHBG FOSB RRS1 SRXN1 DEPDC1B ZFAND1 ADAMTS12 TLX1 ZBTB9 ATP1A2 NR2C2AP PLEKHF1 H1-4 CCL26 PKN1 TYW2 FNDC4 CENPA RETREG3 RRP1 GIT1 CC2D1A RAD50 GIP USP27X F11 HDHD5 ICA1 HDGFL2 NANOS1 IFRD2 ANGPTL3 ACSM2A MMP7 RPL38 CREB3L3 S100A8 TUBG1 EIF1 AADAC NSD2 RPSA AATF KHK HBG2 MMP20 RTBDN MAEL UGT2A3 BICDL2 PAEP CD209 MAFG SELENOT TRIR C7 FBXL2 UROC1 BORCS8-MEF2B SLC22A11 VTCN1 GATD1 PTN MTLN RIMS3 UGDH SLC22A9 SLC6A7 CT45A1 CD14 SLC27A3 DPH2 CCDC163 GPX2 RAC3 SELENOH ORC1 ANGPTL1 NR2E1 FAM86B1 GPR37 PGLS PPFIA4 CDA FGFR2 CD163L1 MATN2 RPS8 MCRIP1 SOCS2 TOP2A DDX4 EDDM3A MAIP1 CYP2D6 ZNRF3 KRT23 PTPRCAP ALDH1L1 MAP7D1 TSKU SGO2 TMEM61 PRR11 SPEF1 NECTIN2 NOL11 RBMS1 GADD45B HGH1 VIRMA COX6A2 ATP6V1C1 CABYR MYORG DLAT GBA3 HSH2D MIGA1 AP1M2 RDH16 BOP1 COMMD5 RGS9 TMEM52B CLPSL2 TRAPPC2B C6orf141 SMIM29 GLS SYT17 ABCB11 FZD6 ZNF497 GNL3 DPH5 CADM1 GZMA ALDOB NAALADL2 MRPS7 SLC16A6 GAS2L1 CEP131 MEP1A ZNF181 MSMO1 MOSMO NDUFAF2 ESPNL PTGES NKAPD1 SLCO1B1 AMY2B KLKB1 RPRML FOLH1 FBXW10 NOC2L PEG10 NRG2 ASF1B TPSB2 LHFPL2 ATP5F1C INHBB ITIH1 XAGE5 PITPNC1 GCLM IFIT2 SKAP2 STN1 MT-ATP8 LRRC59 ATP5MC3 HECW1 ABCG2 B3GAT3 RERGL CYP2C18 CDCA3 EEF1A1 TMEM205 SPATA21 COL18A1 TCOF1 GABRR3 TOP1MT TTYH1 FAM241A ROBO3 GHR GAGE12H MT-ND5 C9orf152 ARL14 BORCS7 ZPR1 CIP2A TRIM6 LRP4 QTRT2 CDH26 PDCD2 HSD17B7 HLA-DPA1 NPW SHLD3 PIGR IFITM2 DCDC2 LIPA SLC38A4 DGKG PARD6A KLRB1 TEKT5 USHBP1 CBX2 USE1 NIBAN1 ODR4 SPATA24 CDH2 ERG28 SYNPO2 SLC25A24 SC5D AARD ITGB1 SP5 SLC6A9 MCFD2 ZFP36 FMO4 SLC13A3 LURAP1 GAL NRG1 NSUN6 CYP3A7 RHCG BBOX1 RPL18A ANXA13 AKR7L CROT C4BPA ZNF333 CNGA1 RBM15B UBXN10 FGGY RHBDF2 POU2AF2 C6 HLA-DOA PPP2R5B SMPDL3A NUDCD1 LAMP2 PFN2 COL19A1 C1QTNF3 SLC25A33 ANPEP WDR77 CAT AMN SLC37A4 OGFOD3 FBXW10B CDC25B TESMIN EPOP KCNC2 CYP2S1 TMEM267 DIMT1 PPP1R14D ABRAXAS1 ACO1 ME1 CENPM DKK1 PWP2 CHRDL1 TMEM52 BABAM1 MCHR1 RDM1 ARG2 CD74 RBP1 FMC1 UTP18 RPL12 ATP5ME VCX3A MUC5B ATP5IF1 ENPEP PHETA2 JPT2 EXOSC5 SQOR RPS14 BOD1 NFKBIA TKT SULT1E1 OGDHL PPAT MAB21L4 ACMSD SERPINA1 MSC NBDY SFRP4 TSEN54 FAM50A ITIH2 LTB SPINK1 SERPINF2 ORM1 MRPL12 TIMM8A TRIM61 NR0B2 ANKRD35 SYCE1L APOC3 GPLD1 CCDC85B SERTAD4 RASGEF1B ALX1 NSA2 ACADL NR0B1 GPATCH3 PDE6G ASAP1 ITM2C ITGA1 RHOXF2 WNT3A SLC22A10 ANGPT1 XKRX LGR4 TST LYZ LMBRD1 VCX3B TLCD1 CACNA1A IGFALS SELENOM WNK2 ZMAT2 TMEM70 HGFAC CNTNAP2 KIAA2012 SLC7A2 METTL26 CCDC43 RUVBL1 HHLA2 MTHFD1L SLC22A7 EIF3E RMP64 SPINK13 CREG1 WFDC2 RGS16 STMP1 RAB3C SLC45A2 CYP4F22 ZNF346 MGLL LSR TCIM SYPL2 MSX1 KCNK7 ATP5F1A NME6 CDK1 CDT1 CBX1 PDE4C RAN OLFML1 F9 CENPS PPP1R27 PSMC5 IKBKG CYP4A22 PON1 PCCA FAM133A MYBL2 CIBAR1 DOHH INTS14 RPS17 NAALADL1 TXNIP ENPP4 CRYBB2 TNIP1 FXYD2 OXLD1 LRRC45 C9orf57 PITX1 PTPA MAPK8IP2 SERPINE1 BIRC7 KRABD1 GDF15 CCDC51 PTTG1 C16orf46 ARHGDIB SHOC1 PPIH MALL SAC3D1 LSMEM2 PLEK2 FAM20A TM4SF5 LYAR CDKN1A CFH FMN2 SUSD1 VSIG2 IL13RA2 SYTL1 GUSB KLHL4 DUSP6 SERPINA7 CSF2RA ENO3 PRSS3 RPL8 WDR74 FBXL5 WASHC5 RPL23A IQCC CCL3L1 PIK3C2G ACTL10 ARG1 GLYATL1 ISX SLC2A5 ST3GAL4 SNAPC2 MAP1A NHSL1 HIKESHI BEX1 POLG2 SLC27A2 PTH2R DHRS7 PHYH RNF212B TMEM45A C20orf204 RELN DDX28 BIRC5 CD81 ANXA1 SFTA2 TFAP2C VDR OLR1 MT1G ADGRG2 GPC3 PLA2G2C RPUSD4 GLUL ARMC6 SPON2 ARSB MRPL45 LHX8 EPHA1 NOP53 IQCN MUC20 WDR4 PKIB SPOUT1 PLPBP TTLL4 FAM110C CXCL8 RNASE4 FYB1 TTR TMED10 PANX2 SSUH2 RAD51 HEPN1 HMGCS1 FBP1 ERBIN PI3 RIDA ZNF334 ATP5PB NDN SACK1H RNF122 KLC2 TMEM35A KASH5 ELOC ACADSB ZNF648 METTL27 C3orf18 PATJ HPX C12orf56 GRAMD1C COX8C NHEJ1 HAMP HSPB9 PROB1 CLIC3 NEURL1B AVPR1A SLC38A3 MPP3 HLF CCNB2 PROCR KRT12 SKA1 JPT1 DLEC1 LDHAL6A EML6 ATP5MK SOHLH2 CRYBG1 ANXA10 PRKAA2 CPLX2 MED24 MYC LSM4 POLR3G DLX2 RAB40B CHRNA5 RBP5 CHST9 TMEM201 NHERF1 PALLD RPL7A CROCC DEPP1 ENPP7 SLC3A1 ALDH6A1 PRR15 PHF3 EPHX2 TP53I13 TLR10 C4BPB CD3D SDC4 FGB SCNN1B CCDC110 CD320 GLS2 SEL1L PLAAT2 UTP15 NEIL3 CCN2 NSD3 SLC52A2 HEXIM2 LRRC37A3 FABP6 SMIM31 HMGA2 MTREX ANKRD13B MTDH KXD1 NAV3 DCAF13 GLOD5 MUC13 WASHC4 VAV3 SDHAF1 LRG1 TMEM176B CCT5 TMEM40 ATP5MF YJEFN3 HYI UGT2B15 CSNK1D B3GNT5 THOC3 APOF FAM24B CYP4A11 INPP1 PAICS DHFR KAT2A TPM2 PLXDC2 CCDC198 FAAP24 CDC50B ZACN PDF RETREG2 HADHB ZG16B WASHC3 RGS20 GSDMD ZNF711 ZNF623 ABCG8 HNRNPA1L3 CSKMT GLA NAT8 C8G KRT7 ALDH8A1 SLC6A1 SYCP2 RCCD1 PPP1R1A TLCD4 RIPK2 MRPL58 FEZ1 POLR1G ACADS FCN2 AURKA RTRAF ARHGAP44 CENPX CXCL1 TPSG1 SLC16A4 DSCC1 ITLN2 EVC CDHR2 CD82 SERPINA3 ATP5F1B GARIN5A FSTL5 FOS CYP1A2 NPM1 ELP1 F5 BOLA2 FERMT1 LRATD2 CXCL3 PITX2 NADK FABP1 SPATC1L MET RDH11 ORM2 PCLAF C14orf132 OSGIN1 PCNX2 MESD C1orf210 SLC9A2 NOTUM MLIP ARL17A ANKRD18B RAPH1 ZSWIM9 SPNS1 LGALS3 ATAD3B CCNQ MAF1 ATP5MC1 BCAM CENPK DKC1 GUCY2C RPL30 LAMA4 TMSB4X ARHGAP5 TRMT1 CAPN3 LGALS9 INTS11 CD177 TP73 JRK AMIGO2 MON1A MAP3K20 WDR62 EIF3H MRE11 FAM43A CCL20 PPA1 MRPL38 CTSH NCOR1 PTPRS ATP5F1D MRM2 HSD17B2 PTGR1 FCN3 APBB1IP ENTPD5 DNAH12 GLI4 CP PUF60 WDR72 CES1 MAFB TCEAL2 TMEM64 ASIC3 TCEAL9 TZMP1 SCGB1D2 MFSD2A DST ROBO1 SLC3A2 ABRACL C8orf82 COBLL1 ZNF483 FILIP1 SERPINA4 SUSD4 COPS9 CWC27 DBI SAP30BP RUMY4 RFTN1 PERM1 LDLRAD1 CAVIN3 ITGAM CAMLG ASGR1 HTR1D FGA PRELID1 C17orf58 TMEM38A IL7R THG1L LGR6 REX1BD CFI MACROD2 NACC1 EPB41L2 MEI4 GOT1 INO80B PPP1R3B PIR CLDN1 CYP2E1 HRCT1 NUCB2 ABRAXAS2 ADPRS RRP9 KCND2 ZNF579 INSIG1 DMAC1 KNG1 SERPINA5 HJURP TACO1 CCNF EGFR RPL29 VSIG10L CCNA2 CD46 SELENOP SLC7A11 ETV1 PON3 CDC20 AXIN2 NEK2 SCEL KIF21B MACO1 FCGR2B CHI3L1 VPS35L APOB ERFE EIPR1 NPAS1 STAC CTXND1 DPP7 ABAT ADISSP MAD2L1 COP1 SNRPN TANK TMT1A VCX2 AKR1B10 MDGA1 LGI3 EGF EHBP1 CFHR4 SMYD2 H2AZ1 CRISP3 CYP7A1 AMBP BYSL ATP5MJ CCL13 TMEM131L SGO1 FGF19 ANO1 CNOT9 GALR2 MRPL10 SNORC NARF ROPN1B FYB2 ALDH1L2 NECTIN3 FCGRT CYP4X1 KHDC1L PGD SP6 MISFA ITIH5 DPYD HECTD1 ADAMTSL3 SLC47A2 GGH CKLF CFHR1 MNMIP1 ENOPH1 VASN AMT ENPP2 KHDC4 GSDMB LENG9 SAA2 MTFR2 KPNA2 ACKR4 CATSPERZ CCL16 DHX34 NOP2 ZYG11A CLRN3 LMOD1 GPR88 MYO1B SMIM30 CCDC181 PDCD2L PLAC8 CAV2 ECM2 TBCA PCNX1 BAG2 GPX7 PRC1 GAMT RASL10B SEMA6A ID2 ANKRD20A1 TFPI2 DGLUCY SDS DHFR2 ELOB SEM1 TMEM240 TEPSIN KRT39 MRNIP EEF1AKMT2 REXO4 PECAM1 NMT1 C8orf33 PSG9 MIA3 MRTO4 TSACC CENPH KRT17 F13B PKMYT1 ADGRL2 RPL39L PIP4P1 C8A HLA-DQB1 MAP3K5 FXYD5 ARMCX6 MAP1S ECHDC2 SHARPIN TMEM11 TNFSF10 SLC25A19 GIPC1 VSX1 IL1RAP SERPINA12 BLNK BKGD C19orf53 RARS1 IFIT1 FAM124A WASHC2C CHST15 EHF IQCJ-SCHIP1 ARL5B GXYLT2 RPTOR OXCT1 CDKN1C TDO2 NLE1 SPEF2 CBR3 GRK3 TIGD3 SMARCE1 HAL NAT9 MFSD2B ATP1B3 GPS1 TGM3 VIL1 BEX3 TTLL6 AP5B1 CMSS1 GATM SELENOF SYCE1 FAM241B ATP5PD PDIA2 KNL1 ABTB2 KCNH7 SIM1 PHB1 KARS1 EPAS1 TOMM40 CFAP96 SERPIND1 RPL36A FOXK2 TSPAN10 KALRN ZNF385B STIMATE PKP3 AGT ZC2HC1A ENPP5 TREML4 AKAP12 BANF2 FJX1 HLA-DRB5 ABCC9 RCC1L NHP2 APOH SRPX2 DDX49 HABP4 VAC14 CDC25C TRIM65 NTMT1 EDIL3 GGCX CTRL CIB3 GRAMD2B TAF9 CCNB1 DIRAS3 KRT19 NDRG2 KLHDC8B SELENBP1 SERPINA11 CST1 TBCE CHERP TBCD DMAC2 C16orf95 SERPINC1 AMACR DHRS2 CFHR3 IFI6 VNN1 TMEM86B RAB43 ABCG5 PAK5 GLYAT FBXL13 CPB2 TNP1 NAXE MRPS27 INTS13 TEX13C ATP6V1B1 SLC39A4 APCS COQ8A PBLD S100A11 GPR143 ANKRD29 SEPHS2 CCDC86 PLAC8L1 ABCF2 CRABP1 FAM162A MEIOC FAM171A1 ADSL CIDEB LNPK UTP11 SAT2 CYP2D7 GNMT MARF1 MYOM1 HABP2 LAMP3 SELENOO HAUS8 SNURF HSP90B1 CRYL1 NOA1 TUBA4A ANK2 RXYLT1 ATP5MG HPF1 SDCCAG8 TSPAN13 ZWINT COLGALT1 ZNF696 BABAM2 MSMB FNDC5 ACOX2 PCYOX1 AKAP9 BPHL COPS5 DNAJC3 XAGE3 GPR37L1 CKS2 TESC HSD11B1 CENPO ARHGEF26 LRFN1 MAGEA4 C2 MAGEA1 TRIP13 FAM53A RHCE MAPT G0S2 PROC IL17RB CDCA5 RYR2 CYP2C8 C3 COL11A2 EEF1G SLC44A3 SLC2A14 FGF14 RABGGTB CLDN6 KRTAP4-1 HSF1 RRM2 MTBP SLFN13 RTL8C SOSTDC1 LIPG GON7 DHRS11 SMIM26 ACTG1 NAXD ZDHHC11 FUT3 FLNC UGT3A2 GARIN2 ZNF385D ABHD8 SLC6A15 FN3KRP RPS23 CRYBG2 NIPAL1 TRAIP KIF20A UPK3A TOMM70 CTAG2 KYAT1 PCNX4 AOC2 CA5A IL20RA CFHR5 MND1 DNAJC5G TFR2 TTLL12 ITGB6 GNG4 RETREG1 ADAD1 ATP2B2 FURIN ABCA4 RECQL4 EIF4EBP3 PTPRR LRP8 GPC6 SEZ6L2 RPL17 RMC1 HSD3B1 CCL5 UGT2B17 MAMSTR TMT1B TRIL IGF1 HAO2 LRMDA SHROOM1 KRTCAP3 GRIK4 TIMM29 NSMCE2 APLP2 NTS CTSV BCHE PTPMT1 ARMC12 TRIM16 ANO2 GTPBP3 TGFBR3L GLB1 HOXC9 UBE2O KIAA0319 GAR1 CT45A10 PIMREG CCDC137 CPS1 RPS2 H2BC12 PSG4 EDNRA TM4SF1 ADH1C MMP24OS CYP11A1 CA12 ALDH3A1 ATP23 UGT1A7 BBC3 RPL14 PTDSS1 C11orf52 DDX41 NDUFB1 AFM LIME1 C3orf85 HACD1 ATP5MC2 PSME3 DEFB1 SLC25A47 NUF2 BRPF1 TMBIM6 SSX4 DNAJC18 LGALS3BP INKA1 SELENOS CRISPLD1 SDF2L1 GCNT1 INHA TNFSF11 UTP4 H2AC25 PRG4 SLC38A5 RACK1 DMKN PROS1 ETFRF1 CTU2 PPDPF SIRT7 EPCAM NBEAL1 PEMT CRP SERPINA6 LPA ECPAS PROZ CYP2B6 HCRT DDTL

Column: Table_1.xls-Table_S7-Unnamed_2
Genes (66): TIGIT C3 BTLA LGALS9 CCL3 HLA-DRA CCL5 ANXA1 LAMA4 GZMA HLA-DPA1 COL6A3 IL1B PLG COL1A1 ICAM1 HLA-DRB5 SPP1 CD99 PTN THBS1 ANGPT2 CCL16 HLA-DOB C5 VEGFA CDH2 LAMC1 GRN THBS2 VTN CADM1 PVR SEMA4A COL6A2 PROS1 FN1 MPZL1 CD96 HLA-DRB1 AGT LAMB1 CXCL12 HSPG2 F11R MIF COL6A1 HLA-DMA JAM2 CCL15 CD46 GDF15 TNF F2 LAMB2 POSTN MDK COL4A1 COL4A2 COL1A2 ANGPTL4 ADM NAMPT OCLN DSC2 APP

Column: Table_1.xls-Table_S7-Unnamed_3
Genes (46): CD47 CALCRL PARD3 PVR FLT1 JAG1 CADM1 SDC3 SORT1 INSR CDH5 F11R DAG1 TNFRSF14 JAM2 SDC2 AXL KDR CD74 OCLN CD44 CD36 F2RL3 DSG2 TNFRSF1A C3AR1 AGTR1 SDC1 MPZL1 IL1R2 HAVCR2 TGFBR2 CXCR4 CDH2 PILRA NUCLEOLIN F2R LRP1 C5AR1 CD4 CCR1 SDC4 CD99 TIGIT FPR1 PLXNB2

Column: Table_1.xls-Table_S7-Unnamed_8
Genes (27): APP SPP1 CHDH PTN BTLA FN1 PVR TNF IL1A CD96 PROS1 VEGFA THBS1 CD46 AGT CALCR CRYGC NAMPT GRN TIGIT MIF SEMA3F F11R VTN OCLN CD99 MPZ

Column: Table_1.xls-Table_S8-Unnamed_2
Genes (173): NECTIN2 THBS3 WNT4 HLA-C KNG1 CXCL11 ADGRE5 TNFSF12 ANXA1 HLA-DQB1 CDH1 CCL5 SEMA4A LAMA2 THBS1 NECTIN3 CLDN11 HSPG2 PTPRC HLA-DPB1 PECAM1 COL1A1 WNT5B NAMPT TNFSF4 CSF1 PLG F2 CXCL13 HLA-E HLA-DRB1 LGALS9 FN1 HGF IL16 DLL1 GDF7 GAS6 INHBA HLA-DQA2 HLA-DPA1 HLA-DMA PGF C5 IL34 AGRN PTN SEMA7A IL15 CDH2 CCL3L1 TGFB3 CD86 ANGPT2 BMP4 PTHLH C3 COL4A1 SEMA6B CXCL16 COL6A3 F11R RELN JAG2 TNXB MIF SEMA4D CCL3 SEMA3F GRN BMP2 POSTN LAMC1 THBS4 ADM ESAM GDF15 APLN MPZL1 CD99 SELL ANGPTL2 ICAM1 CSPG4 SEMA4C PVR MDK THBS2 THY1 ITGB2 IBSP EFNA1 SEMA3B TGFB2 DSC2 EDN1 SELPLG COL6A1 SPP1 TGFB1 CADM1 CD6 EFNA4 JAM3 LCK LAMB2 PDGFC APP HLA-DMB HLA-DRA VEGFB CXCL10 COL1A2 WNT5A COL4A3 LAMA4 OCLN SEMA6A TGFA LAMC3 COL9A3 HLA-B ANGPTL4 TNC PSAP DLK1 CXCL9 TNFSF13B CCL15 COL4A2 PROS1 PDGFB HLA-DOA FGF1 SEMA5B SIGLEC1 AGT JAG1 FGF2 CCL4 TIGIT SEMA5A VEGFA PDGFD SEMA4G GCG HBEGF FGF21 GZMA HLA-DQA1 EFNB1 ICAM2 ALCAM COL6A2 TNFSF15 HLA-A COL9A2 LAMB1 CDH5 DSG2 HLA-F RARRES2 DLL4 LAMA5 VTN PDCD1LG2 PDGFA COMP VEGFC EFNB2 PTPRM CXCL12 CD46

Column: Table_1.xls-Table_S8-Unnamed_3
Genes (121): NUCLEOLIN AGTR1 CD44 CD47 MPZL1 F11R ITGAL PDCD1 JAM3 F2RL3 EPHA2 ACKR3 CD99 TYRO3 MET KDR CSF1R CD99L2 EDNRA PLXNB2 MERTK C5AR1 CDH11 FLT4 DSG2 PLXNC1 MRC1 CD8B FGFR1 NOTCH1 CDH2 LRP1 FPR1 FGFR2 CXCR4 APLNR FGFR4 TNFRSF25 CALCRL SORT1 FZD4 PODXL F2R CADM1 CCR5 EGFR CLDN11 DSC3 PTPRC HAVCR2 CCR1 PTPRM NOTCH2 F2RL1 GCGR INSR SDC2 MCAM OCLN SELL NOTCH3 PDGFRB TLR4 TNFRSF4 SDC1 SDC4 CD4 CD6 PLXNA3 PVR PDGFRA EPHA3 FZD2 PLXNB1 FGFR3 LILRB3 FZD9 FZD5 AXL CD34 PLXNA1 NOTCH4 TNFRSF12A PARD3 EPHB4 ICAM2 ALCAM GPR37 SDC3 CDH5 CD36 SPN PILRA DAG1 TIGIT C3AR1 TNFRSF17 EDNRB CMKLR1 SV2A TGFBR2 FZD1 CD72 VCAM1 FZD6 CD74 CXCR3 CXCR6 FLT1 PTH1R CDH1 CD55 BDKRB2 PECAM1 CTLA4 NECTIN2 PLXNA2 JAG1 ESAM CD8A ICAM1

Column: Table_1.xls-Table_S8-Unnamed_8
Genes (56): EGF IBSP SEMA3F CHDH PTH PTPRC PSAP GRN LCK THBS1 TIGIT SEMA3B FN1 ESAM PECAM1 RNASE2 SELPLG TNFRSF4 PVR AGT PROS1 VEGFA CSPG4 AGRN CRYGC PTPRM F11R TNFSF15 THY1 CDH1 HGF ALCAM PTN APP MIF ITGB2 CDH5 VTN TNFSF13B CD99 ADGRE5 IL16 NAMPT SPP1 MPZ CD6 TNFSF12 CD46 CD86 PDCD1LG2 RELN GCG IL2 SELL OCLN CALCR

Column: Table_1.xls-Table_S9-Table_S9_MVI_Malignant_cells_VS_MVI-_Malignant_cells_Differentially_expressed_MVIRGs
Genes (151): NDUFA6 NPW BHMT GGH CRP UGT3A1 CFHR5 TM4SF5 RPL8 RPA3 TPT1 S100A6 MT1E NOTUM SERPINA11 ANGPTL8 MT1H RBP4 LSR MT2A HINT2 SQSTM1 GAGE2A HP CENPX FGL1 RPS4Y1 C12orf57 GLUL SDS SERPINA12 MT1X LRG1 S100A10 CDKN2A TNFSF10 AKR1B1 TIMP1 CES2 CYP2C18 TGFBI IL32 TMEM45A SOD2 CXCL8 HLA-C PAEP PHLDA1 DEPP1 TMED10 H2AJ MT1A SLC30A1 GPX3 ABRACL CRISP3 HNMT GOT1 SAA1 LGALS3 ADIRF SPINK1 VTN CP APOM GSTA1 ARL4A WFDC2 TMT1A MT1F MT1B CCL4 AKR1C1 HAMP ORM2 PON2 GADD45B OSGIN1 STMN1 CXCL2 EPHX1 TMSB4X C8A MT1G CTSL NAT8 GSTO1 PON1 GSN LGALS1 NDUFB2 LGALS4 A2M APOA5 COXFA4 ASPSCR1 TFPI HLA-B TST CPS1 TXN KRT7 AZGP1 TMT1B FIS1 MGST1 APOE PON3 CD74 HLA-DRA SELENOP PDZK1IP1 CD9 ANG CEBPB SPARCL1 AHSG AGMO APOC1 NKD1 C8B APOF MET BORCS7 TDO2 MT1M CES1 CYP3A5 GPX2 ACMSD H4C3 AKR1C2 HPN DCXR FOS PLA2G2A FTH1 TIMM10 CITED2 CTSC SPP1 ALDOB CFHR3 HSD17B13 B2M ERRFI1 FTL CAV2 SCCPDH RPL37 S100A11

Column: Table_1.xls-Table_S10-Table_S10_Univariate_Cox_regression_of_MVIRGs_in_TCGA_training_set
Genes (38): SPP1 APOC1 SPINK1 TMEM45A TXN LGALS3 PON1 CFHR3 NDUFA6 SPARCL1 RBP4 S100A6 CTSC PAEP AKR1B1 AZGP1 BHMT SQSTM1 S100A10 ANG STMN1 CDKN2A DCXR CITED2 SERPINA12 FTL CAV2 CPS1 LGALS1 C8A CYP3A5 RPL37 TIMP1 HSD17B13 RPL8 APOA5 S100A11 HP

Column: Table_1.xls-Table_S12-Unnamed_1
Genes (200): ADAM9 SLC5A11 IDH1 NRAS SKP2 GLS EZH2 ME1 CLP1 SPNS1 TFDP1 LCAT METTL3 POMGNT1 SRM HLA-A UCK2 ACTG1 PTPN7 NOD2 VDAC2 SGCB BMI1 WAC PPM1G MINK1 UPB1 YTHDF1 CFHR1 PGF B4GALT3 AKR1B15 ITGA5 DTYMK POLR2D NQO1 CSNK1E GTF2H1 EIF2S1 TXNRD1 ACKR5 CTSC CYP2C9 IL15RA INMT AXIN1 FTL VPS26A DLAT TNFRSF18 PRKAA2 SNX5 C7 NCBP2 LTB LGALS3 SPP1 NCOA6 MCM7 SSR2 FEZ2 COX7B2 NF2 ALAS1 SRXN1 PTRH2 AMD1 IDH3B IDH3G FDPS POLE4 AGPS UBE2S DYNLT1 RRM2 TRAF3 SIRT6 NEB LIPT1 STC2 GAPDH TNFRSF4 ZC3H13 MOGAT2 B3GAT3 HMMR ACADL CLEC1B KEAP1 LPCAT1 FABP6 SLC38A1 HMGCS2 MYC OGDHL NPC1 VPS35 SQSTM1 SCARB1 CDKN2A BRMS1 GRB2 NDRG1 RHEB SLC1A5 ANXA2 PRIM1 BIRC5 BLNK AGR2 GLP2R AKR1D1 IL27 DCN RAC1 B4GALNT1 IL33R PSMD1 RAP2A YTHDF2 PON1 PRKCD HAVCR1 POLR2E DPM1 DNASE1L3 SOCS2 LDHA ITM2A PTK2 FLVCR1 AAAS ANGPT2 GSK3B CFHR4 CTSE ARG2 FCGRT ID1 SCN4A CXCL6 MCM5 IL2RG GOT2 B4GALT2 CDC45 ENTPD2 CD1D VEGFA GPX4 HMOX1 G6PD SPP2 ARPC1B DBF4 HDAC1 TBC1D10C DLST COLEC10 MAPK3 E2F1 PPARG BIRC3 SLC2A2 ELOVL3 CANT1 PRDX1 SACK1D CSPG5 BUB1B APOA2 KITLG HSPA8 SLC16A3 OTUB1 FABP5 GTF2B TAF6 CAD DGUOK TMSB10 CHST4 EPO KIF18B CIT PDHA1 CEP55 CENPF CYP3A5 BMF TMCC1 SERPINE1 SHC1 RTN3 IL33 ATIC POLA1 CENPE S100A9 EHD1
